Paper: PMC4510585
Source: Rummagene, which extracts columns of genes from supplementary tables. Genes are given as human symbols even where the study used another organism, and not in the table's order.

Column: TH-113-04-14080679.nxml--Gene_Name
Caption: kb (interquartile range [IQR] 1043–1248) and median GC content of 56.4% (IQR 49.0–64.6; ► **Table 1**)  Platelet G-protein coupled receptors. The table lists the 18 G protein-coupled receptors described in IUPHAR terminology, listed in order of decreasing transcript abundance in human megakaryocytes (18). †Principal coupled G protein. ‡Major CCDS annotated transcript with experimental evidence in megakaryocytesF2RP2RY12PTGIRTBXA2RLPAR5ADORA2ACXCR4F2RL3P2RY1ADRA2ACCR4PTGDRAVPR1APTAFRFPR1PTGER3SUCNR1HTR2A
Genes (18): F2R, CXCR4, ADRA2A, PTGIR, ADORA2A, TBXA2R, AVPR1A, FPR1, HTR2A, P2RY12, SUCNR1, LPAR5, PTGER3, PTGDR, F2RL3, PTAFR, P2RY1, CCR4
